Paper: PMC10556531
Source: Rummagene, which extracts columns of genes from supplementary tables. Genes are given as human symbols even where the study used another organism, and not in the table's order.

Column: fcimb-13-1252744.nxml--Abbreviation
Caption: (SOCS)1a/b, 3b, 5b/9, 6a and other components of the pathway ( Figure 3A ; **Table 1**)  Verified genes belonging to the JAK/STAT pathway (KEGG map04630) in lumpfishSTAT6JAK1SOCS5bPIM-1JAK2bSTAT3STAT1aPIAS4aSTAMSTAT4SOCS1aSOCS1bSOCS3bSOCS3aSTAT5ASTAT5BPIAS2PIAS1aPIAS1bCBLSOS2SOCS2IL10AKT2AKT3bAKT3aAKT1SOCS6aJAK3STAT2IL4/13IL6IL2SOCS7SOCS9SOS1JAK2aIFN-γaIFN-γbIL19IL22IL21
Genes (23): SOS1 STAT5A IL2 AKT1 SOCS7 STAM PIAS2 JAK3 AKT2 IL21 JAK1 SOS2 IL22 STAT6 CBL IL6 SOCS2 STAT4 IL19 STAT3 STAT2 IL10 STAT5B

Column: Table_1.docx-0-Gene
Caption: S and Y, in the C-terminal were present in all the lumpfish sequences ( **Supplementary Figure 1**)  Click here for additional data file
Genes (6): STAT2 STAT3 STAT5A STAT4 STAT6 STAT5B

Column: Table_1.docx-0-Human
Caption: S and Y, in the C-terminal were present in all the lumpfish sequences ( **Supplementary Figure 1**)  Click here for additional data file
Genes (7): STAT4 STAT3 STAT2 STAT1 STAT5B STAT6 STAT5A
